Paper: PMC8920283
Source: Rummagene, which extracts columns of genes from supplementary tables. Genes are given as human symbols even where the study used another organism, and not in the table's order.

Column: pone.0264978.s007.xlsx-DA_genes_heatstress_vs_confort-gene_symbol
Caption: Differential abundance analysis between sperm samples collected under HS vs C (**S6 Table**)  DA genes between sperm samples collected in variable climatic conditions and GSEA analysis.(XLSX)  Click here for additional data file
Genes (125): MON1B DIAPH2 GUCY1A2 CSTF2T SCAF8 GBF1 RASIP1 EIF1 DNAH7 MIS12 RPP25L SUPT20H GDPD4 TRMT6 WIPF1 NOTCH2 PRICKLE1 FER MIA ZNF282 ADAM32 PDE1C GRM5 URI1 NCOA3 UBAP2 FOCAD AGPS PPHLN1 RABIF SPIRE1 TADA2A ACOD1 ATP5F1B TAF1B BTBD16 BANK1 CCT4 KPNA4 MT-ND2 RASGRF2 RPS15A ARHGAP45 SARDH LAMA1 CATSPERD RNF103 ETFA ASB8 ALCAM FAM90A1 PTPRH MTPN NAP1L4 MRPL35 PTPRZ1 DNTTIP2 ZBTB8A CRPPA MT-ND4L PNLIPRP3 RANBP17 ANKHD1 PFDN5 ADAM2 CATSPERB NOXRED1 MSI2 SRBD1 IL17RC KDM4C CYP51A1 CKAP2 PRIM2 RAB11FIP2 ING4 SCN10A MBTD1 KCNK12 RNASE6 IFRD1 TMED1 GRAMD1C UPP1 SRSF10 ART3 N4BP2L2 TSACC STPG4 DLG1 SRD5A1 EMC6 CCDC62 PFAS DGKQ ELAC2 ABCG1 MPRIP TEKT5 CD46 RGS2 TGFB3 TSHZ2 ANKRD62 ABCA5 SLC25A3 CNOT1 MT-ATP8 HYCC2 EXT2 MT-ATP6 PRPF38B FAM20A TTC39B KLHL24 FKTN GPR158 ZNF33A STK31 TXNDC11 SLC38A6 SHCBP1L CDC26 RPL17 SPRTN

Column: pone.0264978.s007.xlsx-DA_genes_1_5_log2FC-NCBI_gene_formerly_Entrezgene_accession
Genes (57): WIPF1 EIF4A2 DNTTIP2 FER ABHD18 FKTN RGS2 PRPF38B RPP25L ARHGAP45 SARDH URI1 ALCAM MT-ND4L MIS12 CKAP2 ABCG1 HYCC2 CATSPERB ZNF282 FAM20A RPL17 KPNA4 MT-ATP8 UPP1 TSHZ2 SHCBP1L TSACC ACOD1 TRMT6 CDC26 GUCY1A2 GRAMD1C RPS15A FAM90A1 SUPT20H SDHAF1 CYP51A1 PTPRZ1 RASIP1 PFAS MSI2 TTLL3 RASGRF2 NOTCH2 NCOA3 BANK1 SLC38A6 PNLIPRP3 SCN10A LAMA1 MON1B SRSF10 SLC25A3 CHMP3 CCT4 CD46

Column: pone.0264978.s007.xlsx-Figure_2_log2Fc_2-gene_symbol; pone.0264978.s007.xlsx-Figure_4-gene_symbol
Genes (34): CYP51A1 GUCY1A2 FKTN ACOD1 CDC26 ARHGAP45 SLC38A6 PRPF38B PNLIPRP3 LAMA1 MIS12 SRSF10 SARDH SCN10A DNTTIP2 NOTCH2 UPP1 TSHZ2 MSI2 FAM90A1 URI1 CCT4 RASIP1 WIPF1 RGS2 TRMT6 FAM20A ALCAM HYCC2 RNASE6 ZNF282 CKAP2 MON1B RPP25L

Column: pone.0264978.s008.xlsx-IPA_canonical_pathways-Molecules
Caption: associated 1 like and CD46 (Membrane Cofactor Protein CD46, Trophoblast-Lymphocyte Cross-Reactive Antigen, CD46 molecule). **S7 Table**  IPA analysis of DA genes between samples collected in variable climatic conditions.(XLSX)  Click here for additional data file
Genes (24): NCOA3 DLG1 NAP1L4 SARDH ATP5F1B FER RAB11FIP2 TAF1B EIF1 IL17RC RGS2 CYP51A1 WIPF1 MPRIP NOTCH2 EXT2 SLC25A3 PNLIPRP3 CNOT1 PRIM2 PDE1C TGFB3 KPNA4 PRICKLE1

Column: pone.0264978.s008.xlsx-IPA_Upstream_regulators-Upstream_Regulator
Genes (56): E2F4 ERG LTBP4 STAT3 RASSF8 ZNF431 ZNF43 ALKBH1 ETV3 LMNB1 COMMD9 PAPOLA LRRC32 MAPK1 IGF2R MRC1 TFE3 NSUN3 LDHB ZNF429 TCF4 ZNF100 CATSPER1 LONP1 PGR ZNF708 ABCA1 PIWIL4 CRTC3 PPARGC1B SIRT3 FLCN PDE8A CXCL8 ZNF85 ZNF528 PFKFB4 POFUT1 FFAR3 MRPL12 CD24 MSGN1 COMMD5 DAP3 RNF31 ZNF254 GJB1 ALK HOXA5 CCND1 LRPPRC OSR2 ZNF665 ZNF91 FGF1 CCAR1

Column: pone.0264978.s005.xlsx-GO0007017MicrotubBasedProc_373-UniProtKB_Gene_Name_symbol
Caption: showed 18 GO terms (p-value < 0.05 and FDR q-val < 0.1). (S3 and **S4**)  Significant GO terms for all genes/transcripts detected in rams’ sperm samples.(XLSX)  Click here for additional data file
Genes (361): MET NDEL1 SUN1 RSPH1 HDGFL3 DYNC2I1 SMC1A DNAH7 KIF20B RAC1 DYNC2LI1 ZPR1 DRC9 ABL1 KIF4A RNF4 DNAAF19 DYNC2H1 SNAPIN DNAH9 NEK2 TPX2 AJUBA HOOK3 KIF13A MAP7 CFL1 RHOT1 KIAA0753 TNKS MYBL2 KIFC2 HEPACAM2 DNAL4 TEKT4 POC1B TTC21A TNP1 AP3M2 KIF1A ESPL1 KATNAL1 PCM1 HAUS6 NEK10 CAMSAP2 CEP85 CEP192 KIF27 DNAH5 PRC1 MNS1 TTLL9 GIT1 NSFL1C CEP63 HOOK2 JHY DNAH1 SLC26A8 TUBGCP4 MAP7D3 UBB HNRNPU CNTLN TTLL6 SPEM1 DYRK1A KIF2B NDE1 ANKRD53 CLASP1 CNTROB SPAG17 TSSK4 KIF3A KIF13B SPATA7 KLC3 TTC21B ASH1L TUBA1C AKAP4 KIF20A CEP295 MAP2 KIF22 SS18 SPIRE2 TASOR BRCA1 INO80 TTLL11 KIF19 NAT10 CLIP1 UVRAG CFAP43 KIF24 NEURL1 KIF5C ODAD3 DLG2 SFPQ TUBGCP3 AP3B1 SPG11 ROCK2 TUBA1B NUDC KIF2A CEP20 FAM107A SAXO6 DNAH10 ODAD2 TOGARAM1 CEP135 DPCD CACNA1I CCP110 CCDC66 CIB1 KIF16B BLOC1S4 KASH5 LMNA SLC22A16 DNAAF2 IFT56 C2CD3 SUN2 CCSER2 KAT2A CHMP4B MAP1S CFAP206 CYLD TACC2 KATNAL2 MAPT CATSPER1 USP33 CFAP97D1 DNAH17 TRIM37 DYNLL1 PCNT CEP97 SBDS DNAH2 RCC1 ENKUR CCNYL1 SDCCAG8 DAG1 KIF3B DNAI1 GBA2 CFAP44 MAP7D1 CCNB2 CDC20 KIF15 NIN TUBGCP2 ODAD4 CDK2AP2 CEP120 KATNB1 DNAH6 DNMT3B DNAL1 IFT52 ARL3 CROCC APP AURKA WDR35 DRC1 KIF1B PAFAH1B1 KNSTRN STK11 MAP3K11 DEUP1 SLAIN2 NTMT1 TUBA4A NUMA1 CFAP221 TEKT3 KIF9 ATXN7 BNIP2 IFT54 STAG1 AAAS CEP43 CAMSAP1 NUSAP1 FYCO1 WDR19 SYNE2 DNAAF1 TPR WDR62 BBS1 ULK4 CELF3 HAUS5 CLIP3 CAMSAP3 DNAH14 HOOK1 SSNA1 DYNLRB2 MAPK8IP3 AGTPBP1 TUBA8 BICD2 KIF18B MAP6 PURA SRGAP2 CHD3 PHLDB1 TTLL1 SORD CEP72 ATP1A4 MARK1 EML3 RANGRF KIF6 CFAP46 FSIP2 SENP6 POC1A KIF17 STARD9 DNAJB13 NCOR1 DNAH12 CATSPER3 BORCS5 ROPN1L KIF21B KIFAP3 KIFC3 DNAH11 STK36 DYNC1I2 TPPP3 KIF2C CEP350 DTNBP1 CLASP2 LSM14A ROCK1 PRKAA1 RACGAP1 NUBP1 KIF5A KATNIP KATNA1 CCDC40 DRC4 HTT BCAS3 RFX3 CKAP5 TTC12 MAP1B RSPH9 PLK1 ARMC2 NAV3 DNAH8 CFAP20 OBSL1 TUBB2B NUP62 RAB11A STMN3 MAPRE3 SPIRE1 MAP4 ODF2 AUNIP STMN1 CFAP157 GABARAP CATSPER2 SETD2 TMEM108 KIZ TACC1 BLOC1S1 DYNC1H1 CDK5RAP2 KIF23 TUBG1 CFAP70 ZMYND10 TUBA3E SEPTIN12 RAB1A TPPP2 ARHGAP21 VPS4B CEP250 CFAP298 KTN1 STMN4 IFT140 ROPN1 CEP57 SSX2IP PTK2 CEP70 ADCY10 CPAP MEMO1 RSPH6A ARHGEF2 CEP152 DNAH3 TAOK1 RBM14 TUBB4A LIMK2 DCTN2 DNAAF11 CFAP65 KAT2B DYNC1LI2 ARL2 RPS3 DNHD1 FOXJ1 SON TRIM36 ARHGEF10 IFT74 CFAP53 TEKT2 NME8 TACC3 HIF1A SPEF1 DOCK7 RANBP1 TUBG2 TMEM67 TMF1 VPS13A DRG1 BICD1 BLOC1S3 LAMP1

Column: pone.0264978.s005.xlsx-GO0070925_OrganelleAssembly_296-UniProtKB_Gene_Name_symbol
Caption: showed 18 GO terms (p-value < 0.05 and FDR q-val < 0.1). (S3 and **S4**)  Significant GO terms for all genes/transcripts detected in rams’ sperm samples.(XLSX)  Click here for additional data file
Genes (290): LRRK2 BOP1 YAP1 VPS4B FAM161A DNAJB13 IFT140 WBP2NL TMEM231 CPLANE1 MAK PIP4K2A SMURF1 GRID2 TTC8 ATP2A2 BECN1 STX18 KAT2B DYNC1H1 POGZ TRAPPC12 CBY1 CFAP70 MTERF4 UBQLN1 SAXO1 CFAP43 WIPI2 WDR62 FEZ1 CELSR3 CCDC88A SAXO6 LCP1 PUM2 RB1CC1 NEK1 MYOZ1 RSPH1 CFAP65 DYNC2LI1 TESK1 PIP4K2B ARHGAP35 G3BP2 MYH10 DNAAF11 RAB3GAP1 SNAP29 ATG9B CEP295 ZDHHC12 ATG3 AKAP13 WDR35 SRF AUP1 SPACA1 CFAP157 AKAP4 CCP110 STAG1 EVI5L CEP83 EHD1 DHX30 LSM14A UNC119B PINK1 KASH5 YTHDF1 DNAH5 RPL11 DYNC2H1 ODAD2 CEP152 EXOC5 TBC1D20 KAT2A FNBP1L KIF24 ATG2A KIAA0586 RAB32 LIMK2 RAB23 MTM1 SOX30 RFX3 HTT NEBL KIF9 ARMC9 CSRP3 TTC12 DEUP1 UBXN10 TMEM67 SPATA6 ARMC2 RNF5 MTMR3 AAAS TRAPPC6A ATXN2 LAMA5 CEP41 BBS1 PCM1 DRC9 BBS7 FSIP2 PAN3 RCC1 CSNK1D PAFAH1B1 CEP63 RNF4 DNAAF2 RPS19 CNOT6L TEKT2 NUDCD3 PRKAA1 NOP53 CDK5RAP2 CFAP206 CENPT NUPR1 CHMP4B CEP192 PAN2 SH3PXD2B CNOT2 MAP1LC3A TPX2 HAUS6 MYLK3 PIKFYVE ATG5 TRIM37 CFAP20 FOXJ1 DRC4 NCOR1 SPAG17 CEP70 IFT54 PHF23 CBLN1 RC3H1 EIF6 CEP120 TMF1 RFX4 PSEN1 TTLL8 CCNB2 AJUBA MDN1 SENP6 KIAA0753 DNAL1 HNRNPU TCTN1 CCDC40 ITGB1 BBS10 PRKDC PROX1 ODAD3 IFT74 MYBL2 SDCCAG8 CEP350 EIF4ENIF1 ABCA3 DNAAF1 SBDS FBF1 SPG11 RSPH9 CNTROB NEK2 CFAP263 CEP250 BIN2 TTLL1 ZMYND10 WDR1 CROCC WEE2 DNAH1 EFL1 SMAD4 UBAP2L CENPS DNAAF19 TNKS CEP164 RACGAP1 CDC20 KIF3B FARP2 AGFG1 DDX28 DBNL NUP62 RAB11A RAB1A CASQ1 TEKT4 CEP97 ENTR1 CDK10 AURKA CFAP46 FASTKD2 KIF27 DNAH17 LMOD3 CFAP97D1 ARHGEF2 TRAPPC14 ATG16L1 ACTG1 ARL3 SYNE2 VMP1 STX12 ATXN10 NUMA1 SCFD1 ONECUT1 ELAPOR1 FOXP1 DZIP1 TBC1D14 PTPRS RALB SSX2IP VANGL2 TAPT1 SCLT1 RPS3 ATXN2L MNS1 C2CD3 EHMT2 DDX6 CCDC66 DRC1 CPAP ASAP1 CEP135 TCTN3 NME8 POC1A CFAP221 ARL13B CENPC HPS1 ULK1 TPR CDS2 CEP72 RSPH6A AMBRA1 RO60 CIRBP NEURL1 LIMD1 TASOR ATG9A SPEF1 PCNT SMCR8 NOCT STK36 TMOD1 MEF2A DRG1 ODAD4 PLK1 NSUN4 TEKT3 PATL1 SMC1A IFT56

Column: pone.0264978.s005.xlsx-GO006429_EpitheliumDevelop_198-UniProtKB_Gene_Name_symbol
Caption: showed 18 GO terms (p-value < 0.05 and FDR q-val < 0.1). (S3 and **S4**)  Significant GO terms for all genes/transcripts detected in rams’ sperm samples.(XLSX)  Click here for additional data file
Genes (196): DEAF1 CPLANE1 ANXA7 ATF4 ESRP2 KIF20B POGLUT1 MTHFR SIDT2 RAP1A MMP9 ZDHHC21 RBM15 PTK7 SRF FOXP2 PAX8 ANKRD6 CSMD1 PRDM1 IVL HIF1A DNAAF19 WDR1 DLG5 ELF3 STK4 ADAM17 TMC1 ADAMTSL2 STK3 TBXT NUP210L SOX10 BDH2 CSF1 DSP ICAM1 FGF7 LGR5 PTK6 HBEGF LATS1 GRHL3 FOXJ2 FAT4 AIMP2 KAT2A AREG ZEB1 SKIL NOM1 FOSL2 AFDN ACADVL CARMIL2 CBY1 CCDC88C PTPRS ANXA1 ARID1A ABCA12 ADAMTS16 AP3B1 SERPINE1 CELSR1 GLI3 MEGF8 TAGLN2 ADAMTS12 LEF1 PSAP PSEN1 FKBPL ARL13B SPINT2 WNT3 DVL3 TULP3 ABI1 ACVR1 EYA1 THRA FSTL1 CEP152 DDR1 IFT74 ROCK2 CELSR3 MET HNRNPH3 PALS1 TRADD ATP2C2 BMI1 LAMB2 COL2A1 ARHGAP35 TRIM28 SIPA1L3 GRHL1 DCHS1 FGFR1 LUZP1 PDPK1 PROX1 TAF10 VEZF1 PALLD NUMA1 CTSZ LAMA5 PLOD3 PELO E2F8 SCEL MTHFD1 TMEM132E THRB TRPC4AP STAT1 NF2 EXOC5 SCRIB CECR2 RILPL2 CCDC40 CLASP1 GPAT4 ETV2 CDHR2 GSTK1 ZDHHC7 HNF4A PROM1 SERPINE2 MIB1 SRSF6 AQP1 RILPL1 DNAAF1 BRD2 KDM5B SIRT6 ILK BTBD7 TMOD1 GPR161 RREB1 ROCK1 PHACTR4 TSC1 FOXJ1 MAFG RASIP1 FASN ARID4A FOXP1 ALDH1A2 GNA13 ESR1 STAT6 TCTN1 TRIOBP LZTS2 SMAD4 FRS2 LDB1 FMN1 SAFB2 KDM2B MLLT3 SHARPIN COL5A1 HSD17B4 SMAD3 SUFU SETD2 VANGL2 MACROH2A1 CAMSAP3 PLXNB2 ORAI1 ASXL1 USH2A BAD NTN1 KDM6B ONECUT1 TMEM231 C2CD3 AJAP1 PHGDH POFUT1 EHF RELA

Column: pone.0264978.s005.xlsx-GO0032269NegRegCellProtMet_270-NCBI_gene_formerly_Entrezgene_accession
Caption: showed 18 GO terms (p-value < 0.05 and FDR q-val < 0.1). (S3 and **S4**)  Significant GO terms for all genes/transcripts detected in rams’ sperm samples.(XLSX)  Click here for additional data file
Genes (252): SPINT2 CSTL1 PRKAR2A CEP85 ADARB1 GSKIP FSCB RPL37 MLLT1 MAPRE1 SAMD4A PKIB RECK SEMA4D HMG20A PLK1 LATS1 PAX5 PRMT3 PPP1R15B SPOPL PTPRC U2AF2 PSME3IP1 PRKAG2 INPP5K DUSP7 RGP1 SAMD4B MICAL1 TMEM59 TLK2 TNRC6A PRKAA1 DUSP10 SIN3A WARS1 CD109 ISG15 PHF1 PTPA PTPN2 EIF4EBP2 PBLD PURA SOCS4 CIT PRKAR2B CAMLG IGF2BP1 PPEF2 NOCT ITIH5 SERPINE2 IL1R2 SERPINB1 APP G6PD YTHDF1 HIPK3 ADAR XDH CLEC16A PPP1R2 MGAT5 TSC1 RGS2 RELA SIRT2 MTF2 NOP53 ACER2 KAT2B PRR5L USP25 AGO3 TERF2IP JARID2 TIPRL USP47 PPM1E TNRC6C UBR5 BIRC6 SAMSN1 UBXN1 ATG5 BMP7 IGBP1 EIF6 C9orf72 GABARAPL2 RIC1 ROCK2 FLCN IFT54 MTM1 PICALM PSEN1 A2ML1 SENP2 LSM14A LATS2 CST3 BTG2 CPEB3 DCP1B DDRGK1 SVBP DUSP18 CDYL NIBAN1 TIMP2 PRKAR1B GADD45B TNRC6B SHFL PDPK1 PTPN13 SUFU PAN3 PHACTR1 ERRFI1 DCUN1D3 SORL1 SMARCC1 PRKCE OXR1 PABIR1 THBS1 BAG5 DHX36 NF2 LRRK2 TOB1 NOC2L MLXIPL HMG20B CNOT6L EIF4E TNFAIP3 RC3H1 WAC PRR7 QARS1 MARCHF7 SLC8A3 IREB2 ANGPT1 SERPINE1 UPF1 COL6A3 PDE4D PKIG ENSA GTPBP4 KDM4B CTSZ SH3RF2 HIPK2 NR1H2 DAPK3 PTK6 DTNBP1 NCOA7 ZFP36 DUSP4 PPP1R2C SIRT7 PPP4R4 ZC3H12A F2 LRIG2 CAPRIN2 MLLT6 PAIP2 YTHDF3 PPP1R11 KDM4A PSMF1 TGFB1 PAN2 SUPT6H PUM1 TBC1D24 PAQR3 SQSTM1 FBXO7 MAPT CST7 KDM3A NXN PDE12 GPS2 EIF4ENIF1 PRKCD KLF4 USP4 BRCA1 CDK5RAP3 EPRS1 PATL1 PLAUR ACP4 IVNS1ABP KHSRP DUSP16 ROCK1 RNF139 CDK5RAP1 CTDSP2 MRTFA VPS28 PAK2 PTPN1 TUT4 GGNBP2 DDX6 WEE2 PLEKHN1 XRCC1 FMR1 HEXIM2 SERPINA5 KDM5A HMGCR RASIP1 PPP1R10 PUS7 MINAR1 BCOR NR4A1 TYMS BAG6 CDKN1A TPR RBM4 SMCR8 TAF7 CRKL DPEP1 NUP62 SPOCK1 EIF4G1 MMP9 DUSP21 PLPP3 PRDX5 BAG2 RPS3 LTF LDLRAD4

Column: pone.0264978.s005.xlsx-GO0051129NegRegCellCompOrg196-NCBI_gene_formerly_Entrezgene_accession
Caption: showed 18 GO terms (p-value < 0.05 and FDR q-val < 0.1). (S3 and **S4**)  Significant GO terms for all genes/transcripts detected in rams’ sperm samples.(XLSX)  Click here for additional data file
Genes (175): SSH1 KATNB1 APOM CRACD BAG5 PHF2 TOM1L1 CEP97 TWF1 MAPRE1 LRRK2 PRRT2 ARHGEF2 TRIM37 MEFV PAQR3 IL1B TMEM67 SPEF1 MAD2L1BP RUBCN SCFD1 HSPA8 SMG6 PTK2 OPA1 SMCR8 WASF2 MAPT BNIP3 TPR ULK1 KANK1 PIK3CA PSMG2 PLK1 YAP1 CCP110 EVL GORASP1 XRCC1 LMNA KDM5A VAT1 TFIP11 ANKRD27 ROCK1 EHMT2 IFT54 CST3 SAXO6 RCC2 WASL KREMEN1 PAX5 CARMIL1 TNKS PPM1A ARFGEF1 YWHAH CYRIB CLASP1 MLLT6 RAD21 PHF1 EVI5L SCAF4 CLIP3 TJP1 BCOR ROCK2 NOC2L NR1H2 CDK5RAP2 TERF2 KDM3A ANKRD13B CAPG MAP2 PICALM HNRNPU KNTC1 PHF23 CAPZA3 IK INPP5K UBQLN4 KAT2A SMAD4 TERF2IP NUBP1 DNAJB2 CLASP2 BCAS3 HIP1R MAK NECAB2 SPTBN2 CORO1B JARID2 ATXN2 KAT2B GAK SORL1 DNAJA4 TTK ATG5 PRKCSH CHMP4B BRCA1 BUB1B CARMIL2 SSH2 SIN3A KDM4A ANKRD13A CPTP PACSIN2 CGNL1 FLCN ATXN7 POT1 MET MTM1 PRKCD FEZ1 PSEN1 CBLN1 RTEL1 SYNGAP1 TET1 GHITM MYOC TAF7 CLEC16A NAV3 LDLRAD4 LMOD3 HUWE1 TRIP13 NAT10 SLX4 PAK2 NUPR1 TMOD1 STMN1 LRPAP1 BECN1 SACS CDK10 SUPT6H DNAI3 THRA LRIG2 TAOK1 FSTL4 SPOCK1 MTBP TOP2A SIRT2 MTF2 EP300 TPX2 PTPN9 MCM2 ANAPC15 KDM4B SNAPIN RIN3 RNF41 TESK1 PFDN6 UBR5 DIP2B ACP4

Column: pone.0264978.s005.xlsx-GO0008289_Lipid_binding_143-NCBI_gene_formerly_Entrezgene_accession
Caption: showed 18 GO terms (p-value < 0.05 and FDR q-val < 0.1). (S3 and **S4**)  Significant GO terms for all genes/transcripts detected in rams’ sperm samples.(XLSX)  Click here for additional data file
Genes (125): SCAP SCP2 PSAP SNX19 UNC13A NCF4 SIDT1 MME ANXA2 PLEKHA5 NFE2L1 PLEKHA8 COQ9 ANXA1 CD6 CRABP1 PASK MANF GPR183 ID3 SNX14 STARD9 NF1 TEX2 MICALL1 GPR31 OSBP2 PPARD MTM1 CYTH3 SERPINA5 UNC13B ZCCHC14 SCARB1 MAP1LC3A ARHGAP44 LBP ESR1 PDZD8 CLN6 SH3PXD2B CARMIL2 PLA2G4E HSPA8 ANXA13 NUMA1 PSD4 SNX3 SPTBN2 NCF1 BPIFC RACGAP1 KIF16B SNX5 ESYT2 SNX25 SH3YL1 TPCN1 PSD3 TLN1 EPB41 ACOT11 PACSIN2 RPS6KC1 TECPR1 SNX11 CLIP3 BAD CCDC88A IQGAP1 APPL1 THBS1 BAIAP3 ANXA7 WDFY3 ANXA6 ESRRG ARHGAP26 EPN2 APOM INSIG1 HIP1 SGIP1 PXK PLEKHN1 STARD6 HS1BP3 HNF4A PITPNM1 SYTL2 WIPI2 ANXA11 SH3GL3 ARHGAP33 OSBPL2 ICA1 OSBPL7 BPIFB4 OPA1 NOXO1 MVB12B TULP3 IQGAP2 OSBPL1A SNX17 SPTB NISCH HIP1R OSBPL11 SNX27 ARFIP1 MAPKAP1 PSD ARHGAP35 MCF2L WDFY1 ANXA3 UCP1 BPIFA3 SYTL4 CLVS1 F2 SPTBN1 PRR7 OSBP

Column: pone.0264978.s005.xlsx-GO0015631_Tubulin_binding_117-NCBI_gene_formerly_Entrezgene_accession
Caption: showed 18 GO terms (p-value < 0.05 and FDR q-val < 0.1). (S3 and **S4**)  Significant GO terms for all genes/transcripts detected in rams’ sperm samples.(XLSX)  Click here for additional data file
Genes (111): MTCL1 LRRK2 DCTN1 NDE1 SAXO6 GAS2 TAOK1 HSPH1 DRG1 TPPP3 TPR DNAL1 KIF5A KIF24 PPP1R42 NIN VAPA CCT5 KIF2B CAMSAP3 HOOK1 CDK5RAP2 SBDS MAPRE1 KIF21B FEZ1 KATNB1 KIFC3 STMN3 KIF16B GAS2L1 STARD9 MAPT CEP295 TUBGCP3 RITA1 KIF9 KIF22 RMDN1 NUMA1 KIF13A TPPP2 KIF6 CFAP157 PRC1 KIF13B WASHC1 KIF1A CAMSAP2 CCSER2 ARL3 SVBP KATNA1 TTLL4 AGBL5 MAP1S TUBGCP2 RCC2 CCDC88A CENPF FAM161A DPYSL2 VASH2 CEP57 APPL1 FMN1 PAFAH1B1 TTLL6 CLIP3 KLC3 TTLL7 VAPB VPS41 MAP2 KIF3B RACGAP1 HOOK2 KIF5C GIT1 RAB11A KIF3A KIF1B CCDC66 MAP1B HTT DPYSL5 FNTA PLK1 CPAP TRAPPC14 CLIP1 CLASP1 IFT74 HOOK3 TUBGCP4 KIF20B KATNAL1 MACF1 TRIM36 LZTS1 KIFC2 SGIP1 NDEL1 KIF17 NDRG1 RAD51D STMN1 NAV3 KATNBL1 SPAG8 RPS3

Column: pone.0264978.s005.xlsx-GO0006165NucDiphosphatePhosp_39-NCBI_gene_formerly_Entrezgene_accession
Caption: showed 18 GO terms (p-value < 0.05 and FDR q-val < 0.1). (S3 and **S4**)  Significant GO terms for all genes/transcripts detected in rams’ sperm samples.(XLSX)  Click here for additional data file
Genes (39): NUPR1 STAT3 EIF6 DDIT4 GALK1 FBP1 PSEN1 PFKP EP300 APP INSR ZBTB20 PFKM CBFA2T3 ENO3 PGK2 HIF1A MLXIPL FOXK2 HK1 NCOR1 PRKAG2 ENO1 ENO2 ACTN3 AK9 PKM GIT1 HK3 PFKFB2 FOXK1 PGAM2 AK7 TPI1 AK8 ENO4 GPI ALDOA NME4

Column: pone.0264978.s005.xlsx-GO0010507_Neg_reg_autophagy_27-NCBI_gene_formerly_Entrezgene_accession
Caption: showed 18 GO terms (p-value < 0.05 and FDR q-val < 0.1). (S3 and **S4**)  Significant GO terms for all genes/transcripts detected in rams’ sperm samples.(XLSX)  Click here for additional data file
Genes (27): POLDIP2 EIF4G1 LZTS1 LRRK2 BECN1 HERC1 CLEC16A FOXK1 TBC1D14 ATG7 PINK1 RNF5 EHMT2 IL10RA FOXK2 PHF23 NUPR1 FEZ1 MTM1 CHMP4B SIRT2 RNF41 RASIP1 EIF4G2 QSOX1 SMCR8 RUBCN

Column: pone.0264978.s005.xlsx-GO0046785_MicrotubPolym_31-NCBI_gene_formerly_Entrezgene_accession
Caption: showed 18 GO terms (p-value < 0.05 and FDR q-val < 0.1). (S3 and **S4**)  Significant GO terms for all genes/transcripts detected in rams’ sperm samples.(XLSX)  Click here for additional data file
Genes (30): CAMSAP2 MET GBA2 CLASP1 ANKRD53 SLAIN2 TUBGCP2 GIT1 CEP192 CAMSAP3 RANGRF NUMA1 DRG1 TUBGCP4 MAPT CLIP1 CLIP3 CDK5RAP2 TPPP3 NDE1 RAC1 RPS3 TPX2 TUBGCP3 STMN1 ARL3 TUBG2 CPAP NIN ARL2

Column: pone.0264978.s003.xlsx-transcripts_detected_symbol-Gene_name
Caption: total of 11,895 transcripts and 11,574 genes were identified in the ram’s sperm transcriptome (**S2 Table**)  Genes and transcripts detected in rams’ sperm samples.(XLSX)  Click here for additional data file
Genes (321): AIMP2 IFT27 SERPINE1 RAN FH FCGR1A IL1A IGFBP4 PLAUR RELN LHB UCP2 UGT1A1 CBX5 FTO ARNT2 ATP1A1 GLUD1 FABP3 MT-ND1 F8 DIRAS3 NR3C1 PURA RPSA NFKBIA RRAGA ZDHHC7 GDI1 PSIP1 ARL4A PLAU KLF4 NPAS4 TIMP3 SLC39A3 CRY2 RABGGTB CTTNBP2 GDI2 NUDT9 RPL23A MADCAM1 TSPAN9 ZNF496 UBQLN1 CPT1B B2M FNTA POMC TIMP2 MT-ATP6 ARL2BP PRNP ARF6 CD14 SLC12A4 RHOH CRY1 NCK1 RABAC1 ARL3 RAB28 TLR2 ZFP36 STRADA STAT1 LATS1 CCND3 PLIN5 CFL1 GGCX RASSF1 HADHA RHOA MRC1 SLC66A2 ITGB1 CYP19A1 RABL2B EGR1 BTG2 NDUFB8 ASZ1 LIPA MTOR PYGB CDK2 LTF CLDN4 DNMT1 MT-CO1 PSMD4 PYGM CNGA3 PANK2 IRF6 FGF7 HSPA1A RAB8A ICAM1 STAR HNF4A MT-CO3 ASIP ADORA3 ACACA BMPR1B BCAT1 TIMELESS CRISP3 PRKAR1A MT-CO2 FGF2 NFIB PDIA3 SLC39A13 PSMA6 MC4R OVGP1 MT-ND6 QRFP CDKN1A PDXK ADIG ODF2 BCL2L1 TLR6 MX2 TFAP2A ELAVL1 BCO2 SKP1 SLC25A38 RAB1A FOXO3 GATD3 B4GALT7 CD28 ME1 CIPC RAB21 REN SLC25A20 ILK RCHY1 SLC2A3 UBB SLC35A4 ID3 DTNBP1 ACLY ARF4 TRHR CIB1 ADRB2 PIM1 CYP11A1 EEF1D CXCL8 SLC25A17 IRF2 YAP1 SLC7A11 MT-ND3 FEN1 LIPE ABHD5 AQP1 CDK4 EIF6 EIF5A SLC25A3 SRSF3 SLC25A26 BRMS1 HSD11B1 NFIL3 STAT5A MT-ND5 AURKA SERPINB1 CCL25 NAGA THRB BHLHE40 SQLE TAPBP COPS7B ITM2B ATP1B1 CYTH2 ATF4 SPA17 RPL10 EYA3 ISG15 TEF SLC25A19 CHCHD3 IZUMO1 CFTR ST7 SCD ATP7B SLC30A7 TXNDC15 IL12RB2 VEGFA NDUFB6 YWHAZ PHKG2 CD81 TRPM7 UBE2N MMP2 ARL2 IFNAR1 GNAI2 FHL1 TYR BMP4 MT-ATP8 FTH1 SERPINA1 PRKAA2 CAST IL1B ATP5MC2 DGAT1 BMPR2 EPCAM GSK3B RACK1 BLOC1S4 CAPN2 ARF1 F2 ARL4C IDH1 MET RPA1 MAP2K7 PRDX2 YBX1 PPIE SQSTM1 MT-ND4L RSU1 ANXA2 CLN6 G6PD RAB5A TOB2 AQP4 PRKACA FURIN PLIN1 SMAD4 ACTB RAB4A UBA52 SPP1 HTT GNLY RHCG CPNE1 SLC39A7 BCKDHA CD53 HPCAL1 FBXL3 MAPKAP1 TNFRSF1A CXCR4 HEXA SLC17A5 FOS RHOB GJA8 TGFB1 TLR4 TES ARNT MT-ND4 TUBA4A ATOX1 SOD1 B4GALNT2 PUS1 SLC26A2 DKC1 SLC25A33 ARFRP1 SLC5A1 PSPH BMAL1 MT-CYB THRA GAPDH ARL1 ZGPAT PDIA5 LCAT EIF1AX AK1 ATP6V0C BTG1 GDF9 RHOV RAC1 RPS26 RAB7A ATP5PO TRA2A DDX21 CSNK2B SNRPA MT-ND2 AKIRIN2 SLC2A5

Column: pone.0264978.s003.xlsx-90_top_abundant_protein_genes-Gene_name
Genes (89): MROH7 KLHDC3 UBA52 TSSK6 CCDC136 TTC7A SRPK2 CEP112 TEX15 NEURL1 KIF17 TPPP2 AGPAT2 AKAP12 HSPB9 RALY TEX2 ACE HGS RALGPS2 HDLBP ATP1A4 KCMF1 ADRM1 CABS1 SCMH1 SPEM1 LPIN1 GRK4 PRKCQ LRRC8B GLUL HSD11B1L OSBP2 ODF2 WNT3 CSPP1 WASHC1 SGSM2 EIF4G3 KIAA0930 SPEM2 AKAP1 PLCL2 LMBR1L DENND1B LYPLA1 EFCAB3 CCNY ISG20L2 BLTP3A RANGAP1 GPR137 FSCB CSNK1G2 UBC EEF1G GARIN2 SF3B1 SLC25A39 PIM1 OAZ3 MBD3 PLEC RETREG2 TCP11 KDM5B HK1 HDAC11 AZIN2 MT-ND6 MT-CYB ELOB SPACA9 NGLY1 REEP6 CA2 GLB1L TBC1D5 AP3D1 SMCP EIF4G1 KIF21B USP2 ATG4D B4GALT2 CATSPERG CCHCR1 UBXN11

Column: pone.0264978.s003.xlsx-Table_3-Gene_name
Genes (20): ISG20L2 CSNK1G2 MROH7 ODF2 KIF17 AKAP1 KIF21B CCDC136 LYPLA1 SPEM1 LPIN1 SPEM2 TSSK6 NEURL1 PIM1 AKAP12 ACE GRK4 NGLY1 HDLBP

Column: pone.0264978.s006.xlsx-upstream_regulators-Upstream_Regulator
Caption: kinase A signaling, Protein ubiquitination, Molecular mechanisms of cancer, RAR activation and AMPK signaling (**S5 Table**)  IPA analysis of all genes/transcripts detected in rams’ sperm samples.(XLSX)  Click here for additional data file
Genes (94): HR FST TNF KDM5B ERG INHBA FOXM1 EFNA4 ENG FADD ALKBH1 EIF4E PTGS1 FIGLA TNC PPARA PLA2G6 GJA1 EIF4EBP2 GADD45A MYC GH1 SPRY2 AMER1 NUP133 CST5 PITX2 CLDN7 JUNB PPARGC1A MALSU1 TBK1 PLIN5 LBP SLITRK5 CD38 EIF4EBP1 SMAD3 TFAP2C ELL2 STAT6 CASR XBP1 GPR183 DAP3 EGFR HMGA1 BMP2 IFNG PTPN1 RPTOR TCF7L2 MRPL14 SOX2 NUP107 CD24 LCAT TP53 APOA1 KLF11 PPARG SOX11 RPS6KB1 ZBTB16 MYOG ESR2 SYVN1 ERBB2 FLCN EFNA5 IDO1 FFAR3 UPF1 AR NFATC2 INSR PTGES FBXO32 NUPR1 HOXA10 MITF WNT3A EFNA1 ELP1 PDCD1 NSUN3 SPI1 IL27 BCL2L1 SNCA EBF1 TP73 FMN2 CAMK4
